Paper: PMC5040795
Source: Rummagene, which extracts columns of genes from supplementary tables. Genes are given as human symbols even where the study used another organism, and not in the table's order.

Column: 5929525.f1.docx-0-Origin_protein
Caption: Supplementary Table 1 showed symbol for peptide, HLA types, origin protein, position of peptide, and amino acid sequence of 31 different peptide candidates used for personalized peptide vaccination in this study.Supplementary Table 2 showed the symptoms, laboratory data at the time of first visit, and the combined therapy of each of all patients entered to this study (n = 34).Supplementary Table 3 showed the summary of adverse events of patients under PPV with (n = 16) or without chemotherapy (n = 18).Supplementary Table 4 showed the vaccinated peptides, peptide-specific IgG responses and CTL responses to the vaccinated peptides in pre-vaccination and post-vaccination samples from each of all 34 patients
Genes (8): UBE2V1, FOLH1, EZH2, NELFA, DSE, ABCC3, HNRNPL, SART3
